Paper: PMC2886309
Source: Rummagene, which extracts columns of genes from supplementary tables. Genes are given as human symbols even where the study used another organism, and not in the table's order.

Column: v1.xml-Table_1-Type
Genes (8): SNTA1 KCNE2 AKAP9 SCN5A SCN4B KCNQ1 KCNH2 CACNA1C

Column: v1.xml-Table_1-Human_gene_alternative_name
Genes (10): CAV3 SNTA1 ANK2 CACNA1C AKAP9 KCNE2 KCNE1 SCN5A SCN4B KCNJ2
